Source: Rummagene, which extracts columns of genes from supplementary tables. Genes are given as human symbols even where the study used another organism, and not in the table's order.

Genes (32): KRAS, UTY, MAMLD1, TAF4B, GLI2, FLRT3, CYP11B1, RAB3GAP2, IARS2, POF1B, HGF, DHH, NR5A1, RNF216, TRH, CCDC28B, WNT5A, PCSK1, NAA10, SDHC, ARMC5, MED12, KCNJ5, SRD5A2, ESR1, PRKCA, CHD7, GH2, PEX19, BMP4, BBS10, SLC26A8
Column: DataSheet_1.docx-0-AKR1C4
Caption: intronic regions (50 bp) of 276 genes associated with adrenal disease were captured ( **Supplementary Table 1**)  Click here for additional data file

Paper: PMC9171383
